Paper: PMC10909332
Gene lists read by software from the paper's tables and supplementary files (Rummagene). Names were converted to human gene symbols, whatever the organism studied; row order is not kept.

Column: ijgm-17-705.nxml-Table_2-Closeness; ijgm-17-705.nxml-Table_2-Degree; ijgm-17-705.nxml-Table_2-MNC; ijgm-17-705.nxml-Table_2-Radiality
Genes (30): CXCL8, AKT1, IL10, PTGS2, TP53, ESR1, CTNNB1, STAT3, JUN, MAPK3, TNF, FOS, ALB, PPARG, CASP3, TLR4, CCL2, IL1B, INS, CCND1, EGFR, MMP9, FN1, ERBB2, IL6, PTEN, MYC, HRAS, CD44, VEGFA

Column: ijgm-17-705.nxml-Table_2-MCC
Genes (30): FN1, TIMP1, CXCL12, IL10, CASP3, ICAM1, TNF, MAPK3, IL6, IL17A, ALB, IL4, INS, PTGS2, MMP2, CSF2, VEGFA, JUN, STAT3, AKT1, CXCL8, TP53, FGF2, CCL2, VCAM1, CXCR4, IL1B, MMP9, TLR4, IFNG

Column: ijgm-17-705.nxml-Table_2-Stress
Genes (30): FOS, TNF, ESR1, AKT1, CCNA2, STAT3, HRAS, IL1B, MMP9, CXCL8, FN1, CDH1, INS, VEGFA, CASP3, PPARG, CD44, HSP90AA1, CCND1, IL10, EGFR, PTEN, JUN, MKI67, MAPK3, CTNNB1, IL6, MYC, ALB, TP53

Column: ijgm-17-705.nxml-Table_2-EPC
Genes (30): HRAS, TP53, VEGFA, CTNNB1, IL10, JUN, ESR1, AKT1, FN1, IL1B, CCND1, MYC, PTEN, MAPK3, CXCL8, STAT3, IL6, PTGS2, EGFR, IGF1, INS, CASP3, CD44, FOS, MMP9, CCL2, ALB, TNF, PPARG, TLR4
